Paper: PMC13773648
Gene lists read by software from the paper's tables and supplementary files (Rummagene). Names were converted to human gene symbols, whatever the organism studied; row order is not kept.

Column: wjon-17-06-811-s001.docx-0-Patient_ID
Genes (6): C3, C4A, C2, C6, C7, C5
